Paper: PMC4286000
Source: Rummagene, which extracts columns of genes from supplementary tables. Genes are given as human symbols even where the study used another organism, and not in the table's order.

Column: jnc0129-1002.nxml--Gene_name
Caption: Table **2**  Differentially expressed proteins in the PKU mouse brainSYN2INADPYSL2HSPD1PKMACO2ACTBDLDATP6V1AMDH1CKBPGAM1ENO1DNM1DPYSL3DPYSL4NSFDARSSEPT11GDAGFAP
Genes (21): ACO2, ACTB, ATP6V1A, CKB, DARS1, DLD, DNM1, DPYSL2, DPYSL3, DPYSL4, ENO1, GDA, GFAP, HSPD1, INA, MDH1, NSF, PGAM1, PKM, SEPTIN11, SYN2
